Paper: PMC11876453
Gene lists read by software from the paper's tables and supplementary files (Rummagene). Names were converted to human gene symbols, whatever the organism studied; row order is not kept.

Column: 41598_2025_Article_92184.nxml-Table_3-Unnamed_0
Genes (11): C4A C3 PLAC8 BBS9 C5 C9 C12orf57 SUPT20H C7 C2 CYRIB
